Paper: PMC8902854
Gene lists read by software from the paper's tables and supplementary files (Rummagene). Names were converted to human gene symbols, whatever the organism studied; row order is not kept.

Column: 11030_2022_Article_10415.nxml--Gene
Caption: Finally, 79 putative targets for XBCQD to treat COVID-19 were identified (Fig. 3a, Table **2**)  79 putative targets of XBCQD for the treatment of COVID-19GAPDHPRKCEF10PRKCAAPOBEC3GGSK3AEIF4EPTGS1TTRIGKCLCKLCN2BCL2A1CALM1NAE1PRSS2PRKCBENPP1HPGDS
Genes (20): COMT SIGMAR1 CCL2 CTSB PRKACA SIRT5 DNMT1 POLA1 IL1B CSNK2B NOS3 AR IMPDH2 PLAT IL6 ACE2 POR PRKAR2B CTSL DPP4

Column: 11030_2022_Article_10415.nxml--Gene_1
Genes (19): IL1A CASP3 ABO LGALS3 JAK2 F2 TP53 IL2 JAK1 SREBF2 PPARG TNF MBL2 TGFB1 CSF2 F3 ANPEP ADA TLR7

Column: 11030_2022_Article_10415.nxml--Gene_2
Genes (20): BCL2 ACTB RELA BAX CCL5 MCL1 MAPK3 PTGS2 PIK3CB HSP90B1 PARP1 SIRT1 PIK3CA NOS2 PIK3CG CREB1 CASP8 CDK2 GSK3B VCP

Column: 11030_2022_Article_10415.nxml--Gene_3
Genes (18): NAE1 PTGS1 PRKCE CALM1 HPGDS F10 LCK PRSS2 ENPP1 PRKCA PRKCB BCL2A1 GAPDH APOBEC3G LCN2 TTR GSK3A EIF4E
